Paper: PMC8041192
Gene lists read by software from the paper's tables and supplementary files (Rummagene). Names were converted to human gene symbols, whatever the organism studied; row order is not kept.

Column: pbio.3001176.s023.xlsx-Fig_3B-Fig_3B_numerical_data
Caption: (from the top 100 genes plus nontargeting), shown in S2A–S2C Fig, are included in **S3 Data**  Numerical raw data.All numerical raw data associated with Fig 3A and 3B and S3A–S3D Fig. File contains multiple tabs with labels corresponding to the relevant figure.(XLSX)  Click here for additional data file
Genes (99): ATXN7L3, CDC23, MDH2, CFAP210, VWC2L, CGN, GNAO1, HMCES, OR1G1, PLEKHA6, TCIM, TGOLN2, SLC9A9, KLF6, TCP1, CYP26A1, RAB11A, TUT4, MDC1, PAIP1, SYCE2, NDUFS4, RBM22, UBE2T, OOEP, TSPAN1, PLEKHB1, AMOTL2, NUDT15, RFC4, RBM10, CD37, GRID2IP, NOXA1, MRRF, INSL5, BRD2, SIK1, NFATC3, IPO5, PLEKHA7, AUH, EOMES, UBA6, MIER1, QRICH1, MANSC4, TOX3, IQCF3, GLUD2, CALML6, LYPD6, SULT2B1, SP110, DXO, SPC25, SLC17A9, HOXB5, RAX2, TXNRD1, NTSR1, SLC25A47, PRR15, PDE4D, DLGAP4, LIG1, MAGEH1, PANX3, SLC2A7, TBX15, SETDB1, MSMB, MAD2L2, RAD54L, MNT, DDX11, CDHR4, NXF1, RAD9A, WDR59, FIGNL1, CATSPERB, MCM9, C3orf38, EMC7, LAMC2, FIGN, ANKS3, FSCN3, XRCC3, TRAPPC3, HROB, PRDM1, RFC1, WDR19, MCM8, EML1, HECTD1, TRAF2

Column: pbio.3001176.s023.xlsx-S3ABC_Fig-Unnamed_1
Genes (98): OTUD5, PLPP7, MANSC4, C8orf76, TOP1MT, USP19, RFC1, RAB1A, SLC25A47, MAD2L2, HROB, MOGAT2, CD37, DOK7, U2AF1, MIER1, EMC7, HECTD1, SLC17A9, SRSF2, UBE2T, ELF3, KLF6, LYPD6, FIGNL1, XRCC3, PLEKHA6, ICAM5, CATSPERB, OPHN1, SETDB1, RNF115, C11orf58, PJA1, FZR1, ANKS3, NPIPA1, HMCES, RELA, RBM10, TRAPPC3, RAB11A, FBXO42, MYBPHL, TXNRD1, TRIM22, CHURC1, LTK, RFC3, EXT1, PCDHGA10, DENND5A, C11orf65, NDUFS4, HINT3, BRD2, NKRF, C1GALT1C1, MSMB, MCTP2, FIGN, CCDC42, RWDD2B, PRDM1, TM6SF1, PRR15, PSMC3IP, ATXN7L3, PCNA, SLX4, KPNB1, MNT, NUTM2F, KLKB1, MCM9, VWC2L, AMOTL2, RAD9A, GTF2A1L, UBA6, NDUFA2, CALML6, THAP1, MORF4L1, DDX11, MDC1, RBM22, MCM8, SIK1, CDC23, U2AF2, TCP1, LIG1, C3orf38, B4GALT7, RAD54L, SPC25, PLEKHA7

Column: pbio.3001176.s022.xlsx-Fig_2E-Fig_2E_numerical_data
Caption: Table; see Results text. LFC for all genes/sgRNAs are included in S2 Table and **S2 Data**  Numerical raw data.All numerical raw data associated with Fig 2B, 2C and 2E and S2 Fig. File contains multiple tabs with labels corresponding to the relevant figure.(XLSX)  Click here for additional data file
Genes (32): NABP1, MORF4L1, HUWE1, WDHD1, RAD51, BIRC6, HELQ, SWI5, RFC3, RFC1, PCNA, CDC23, LIG1, HMCES, PDS5A, USP19, FZR1, HROB, RAD9A, DDX11, MCM8, RAD1, XRCC3, MCM9, SLX4, DNA2, RFWD3, UBE2T, MDC1, FLCN, RAD54L, MAD2L2

Column: pbio.3001176.s027.xlsx-S8_Fig-gene
Caption: showing the highest overall A3A essentiality. Data used for the plots are provided in **S7 Data**  Numerical raw data.All numerical raw data associated with S8–S12 Figs. File contains multiple tabs with labels corresponding to the relevant figure.(XLSX)  Click here for additional data file
Genes (462): ACTR5, RMI1, CHD1L, REXO4, ETAA1, WRAP53, PIAS4, USP51, MCM4, MNAT1, C3orf38, NHEJ1, DNTT, USP47, TXNRD1, EYA3, COMMD1, WDHD1, RPS3, HERC2, NIPBL, PMS1, AUNIP, DMAP1, SIRT7, NDUFS4, TRAPPC3, NEIL2, EYA1, EPC2, SIRT6, MAD2L2, TRIP12, ERCC6, IGHMBP2, UBE2D3, PLEKHA6, ATRX, SLC30A9, PRMT6, ALKBH1, PARP3, POLL, DTL, KAT5, RNASEH2A, CDK2, GTF2H1, PAXIP1, SIRT1, FIGNL1, XRCC5, HMGA2, MSH3, PARP4, FEN1, ESCO2, BTG2, RBM17, EMC7, ACTR8, SIK1, TEX15, SPO11, RAD51C, POLR2I, EID3, COPS7A, GPS1, XRCC1, SUMO1, RNF8, UBE2U, NSMCE2, NFRKB, RHNO1, ERCC6L2, DCLRE1A, NPLOC4, BRME1, FOXM1, ATRIP, BRCC3, HUS1B, TTC5, POLR2H, KIN, BOD1L1, TONSL, ANKS3, CDKN2D, SPC25, EME2, ATR, HINFP, RAD51D, UFL1, SMUG1, SETX, ERCC4, ISG15, INO80B, CDC45, ZSWIM7, MANSC4, FANCD2, FANCG, APTX, USP7, ALKBH5, MIER1, POLG2, AMOTL2, SMARCAD1, CEP164, MORF4L1, UPF1, TICRR, GEN1, ATXN3, RAD51AP1, WDR48, RAD23A, CDC23, FANCM, USP45, ATM, CRY2, MCM9, MSH5, TP73, UBR5, INO80E, FIGN, SMCHD1, ASCC1, RAD54B, RAD52, UBE2L6, PSME4, UBE2N, USP10, BRIP1, LIG3, NABP2, INIP, PRR15, PPP5C, HROB, SFPQ, RAD21L1, PRDM1, RAB11A, DDX11, SLX4, RCHY1, UBE2A, XRCC2, NEIL3, MCM5, POLR2J, FTO, PIF1, KAT7, ERCC8, TP53, JMY, FAN1, MTA1, TDP2, KDM2A, CUL4B, RFC2, NUCKS1, GADD45A, KLF6, EXO5, MGMT, MSH2, TREX1, TCEA1, RFC4, RNF168, FANCL, FH, FBXO6, RFC5, EME1, CIB1, ALKBH3, TRAIP, ASF1A, MC1R, TFPT, SETDB1, CHAF1A, RNF113A, TAOK1, SMC5, POLR2L, NSMCE4A, UVRAG, POLR2B, HELQ, FANCC, RFWD3, EXD2, NEIL1, RPAIN, RAD51AP2, ABL1, POLR2D, RBM22, MLH1, INO80C, EP300, ZBTB1, POLE, PARP10, BRCA1, FANCF, POLK, SMC1A, DTX3L, TRIM28, MUTYH, RAD51, NBN, ZFYVE26, CHRNA4, SLC25A47, TDG, BLM, WRNIP1, GTF2H5, POLN, BRD2, GGN, CDCA5, NABP1, OGG1, MLH3, MMS19, EXO1, GTF2H4, PPIE, RIF1, XPA, COPS6, PARK7, ALKBH2, REV3L, RECQL, ZNF830, MSMB, FANCB, RTEL1, COPS3, MSH6, HELB, SMG1, KDM4D, DDX1, COPS7B, NUDT1, APEX1, CD37, ERCC5, AP5S1, SFR1, RAD1, DMC1, MEN1, REC8, DCLRE1C, VWC2L, HDAC10, HMCES, PMS2, XRCC6, SMARCAL1, UBA6, CNOT12, ATXN7L3, PARP1, CDC7, SSRP1, AQR, POLR2C, PRDM9, DDB1, MCM7, RNF111, COPS4, WRN, TRIM25, FZR1, MMS22L, BABAM1, TNP1, CDK7, SPIDR, MGME1, XAB2, TRIP13, MNT, YY1, FANCE, RPA4, TOPBP1, PAGR1, POLR2F, SYCP1, ERCC2, LIG4, RFC3, CATSPERB, UBE2B, MDC1, POLR2G, RPA1, GINS2, RECQL5, SMC6, PSMD14, PALB2, PDS5B, CDC14B, TRRAP, USP43, RAD18, MPG, UBE2W, CSNK1E, PDS5A, ASCC3, TAOK3, HUS1, BRCA2, RRM2B, USP1, UCHL5, UNG, HMGB2, USP28, POLI, NONO, HUWE1, RFC1, TCP1, SAMHD1, PARP9, ERCC3, RBX1, ANKLE1, EYA4, RAD9A, POLG, MEIOB, RMI2, PLEKHA7, HSF2BP, UBQLN4, POLQ, MCM2, MUS81, COPS8, INO80, AP5Z1, CETN2, CETN1, HSF1, POLA1, POLM, DOT1L, STUB1, CINP, RAD9B, UIMC1, APLF, CHEK2, MCM6, PRIMPOL, ERCC1, ASCC2, MORF4L2, RAD23B, ENDOV, MCM8, RAD51B, RAD50, SPATA22, SETD2, TREX2, CHEK1, VCPIP1, FAM111A, TDP1, APEX2, POLB, RBBP8, REV1, POLH, NSMCE1, SHPRH, POLD4, IFFO1, BACH1, DCLRE1B, CLSPN, MCRS1, FANCA, CDC5L, RAD54L, CCNH, ZRANB3, INO80D, MBD4, BARD1, TEX264, POLD1, RNF138, EEPD1, UBE2T, POLD2, INTS3, ZMPSTE24, TEX12, UBC, PARP2, OTUB1, UVSSA, LIG1, USP3, SETMAR, PTTG1, EYA2, GINS4, BCCIP, SWSAP1, POLR2A, PNKP, CALML6, HECTD1, NTHL1, ZBTB7A, LYPD6, XRCC4, RAD17, XRCC3, FANCI, PARPBP, XPC, TP53BP1, RPA2, COPS2, MSH4, MCMDC2, KIF22, RBM10, SLC17A9, CUL4A
